Paper: PMC9158121
Gene lists read by software from the paper's tables and supplementary files (Rummagene). Names were converted to human gene symbols, whatever the organism studied; row order is not kept.

Column: fgene-13-804190.nxml--Gene
Caption: analysis, six genes with high coefficients were selected to develop the metabolic risk score (**Table 1**)  Metabolic risk score with respect to the six genes developed according to LASSO Cox regression analysisXDHMBOAT2PTGESAK4PAICSCKB
Genes (6): AK4 CKB MBOAT2 PAICS PTGES XDH
